Gene lists read by software from the paper's tables and supplementary files (Rummagene). Names were converted to human gene symbols, whatever the organism studied; row order is not kept.

Genes (808): ABCA7, ABCC3, ABHD2, ABLIM1, ACADL, ACAT1, ACAT2, ACOT2, ACSL1, ACSL4, ACTB, ADGRF1, ADGRF5, ADGRG1, ADH5, ADIRF, AGPAT2, AGR2, AGR3, AGRN, AK1, AKAP13, ALCAM, ALDH2, ALDH3A2, ALDOA, ALKBH7, ALPL, ANKRD28, ANOS1, ANP32B, ANXA2, ANXA3, AP1S2, APEX1, APLP2, APOC1, APP, AQP1, AQP3, AQP4, AREG, ARF1, ARF3, ARHGDIB, ARL4C, ARL6IP5, ARPC1B, ARPC2, ARPP19, ARRDC3, ASAH1, ATF3, ATP11A, ATP1A1, ATP2A2, ATP5F1B, ATP5F1E, ATP5IF1, ATP5ME, ATP5MJ, ATP5MK, ATP6V0C, AVPI1, AZGP1, B2M, BAIAP2, BAX, BBLN, BCAP29, BCAP31, BCAT1, BCKDHA, BCL2L1, BFAR, BLVRB, BNIP3, BNIP3L, BPIFB1, BTF3, BTG1, BTG2, C11orf96, C12orf75, C16orf89, C19orf33, C1GALT1, C1QBP, C1R, C1S, C1orf167, C1orf210, C3, C4BPA, C6orf62, CA2, CADM1, CALD1, CALM2, CALR, CAMK1D, CAPN8, CAPNS1, CAV1, CAV2, CAVIN1, CCL2, CCN2, CCND1, CCND2, CCNL2, CD151, CD24, CD55, CD59, CD63, CD74, CD81, CD99, CDC42, CDC50A, CDH1, CDH3, CDKN1A, CEACAM6, CEBPA, CEBPB, CEBPD, CFAP410, CFH, CFI, CFL1, CHD3, CHI3L1, CHI3L2, CHPT1, CIART, CIB1, CIRBP, CLDN1, CLDN4, CLIC5, CLPTM1L, CLSTN1, CLU, CMTM8, CNBP, CNN2, CNN3, COA3, COBLL1, COL1A1, COL8A1, COMMD6, COPS9, COX20, COX4I1, COX6A1, CPM, CREG1, CRIP1, CRIP2, CRTAC1, CRYM, CSF3R, CSNK1A1, CSRNP1, CST6, CTDNEP1, CTNNBIP1, CTSB, CTSC, CTSD, CTSE, CTSH, CTSZ, CTTN, CXCL17, CXCL2, CXCL8, CYB5A, CYBA, CYBRD1, CYC1, CYP2B6, CYP51A1, CYSTM1, DAB2, DCBLD2, DCXR, DDAH1, DDIT4, DDR1, DDT, DDX17, DHCR24, DHCR7, DMBT1, DMKN, DNAJB1, DPYSL2, DSG2, DST, DUOX1, DUOXA1, DUSP1, DUSP6, DYNLL1, EBP, EBPL, ECE1, ECH1, ECHDC1, ECM1, EEF1A1, EEF1B2, EEF1G, EEF2, EFNA1, EGLN2, EGR1, EHD2, EHF, EIF3E, EIF3F, EIF3G, EIF3H, EIF3K, EIF3L, EIF4A3, EIF4EBP3, EIF4G2, EIF5A, ELF3, ELOB, ELOVL5, EMB, EMD, EMP3, ENAH, ENY2, ERAP2, ERG28, ERP29, ESD, ETFB, ETS2, ETV1, FAAP20, FABP5, FADS1, FAM107B, FAM120A, FAM177A1, FASN, FAU, FCHO2, FDFT1, FDPS, FGG, FGGY, FKBP1A, FLNA, FLOT1, FLRT3, FMO5, FN1, FNDC3B, FOLR1, FOS, FOSL2, FTL, FXYD3, GADD45A, GADD45B, GALE, GALNT1, GALNT5, GAPDH, GAS6, GDF15, GEM, GIPC1, GJA1, GLS, GNAQ, GNAS, GNB1, GNG12, GNG5, GOLGA8B, GPX1, GRINA, GSN, GSTA4, GUK1, H1-2, H1-4, H3-3B, H4C3, HAGH, HBEGF, HEXIM1, HIF1A, HIP1, HLA-A, HLA-B, HLA-DRA, HLA-DRB1, HMGCR, HMGCS1, HMGN3, HNRNPC, HNRNPF, HNRNPH1, HOPX, HP, HSBP1, HSD17B4, HSD17B6, HSP90B1, HSPA1B, HSPA5, HSPA6, HSPA8, HSPB1, HSPG2, HYI, ICAM1, ID1, ID2, ID3, ID4, IDI1, IDS, IER2, IFI27, IFI27L2, IFI6, IFITM1, IFITM2, IFITM3, IGBP1, IGFBP7, IL20RA, IL32, IL34, IMPDH2, INSIG1, IRX2, ISG20, ITGA2, ITGA3, ITGAV, ITGB1, ITGB6, ITM2B, ITPR3, JAK1, JPT1, JUN, JUNB, JUND, KCNJ15, KGD4, KIF22, KLF13, KLF2, KRT15, KRT17, KRT18, KRT7, KRT8, LAMA5, LAMB3, LAMC2, LAMP3, LAPTM4B, LBH, LCN2, LDHB, LDLR, LENG8, LGALS1, LGALS3, LGALS3BP, LIMCH1, LMNA, LPCAT1, LPL, LPP, LRRK2, LSS, LTA4H, LTAP1, LTBP3, LY6E, MACC1, MACROD2, MAGED1, MAL2, MAP1LC3A, MARCKSL1, MBNL1, MCCC1, MCL1, MDK, MDM2, MEGF6, MFSD2A, MGP, MGST1, MGST3, MICAL2, MICOS10, MID1IP1, MIF, MLLT1, MLX, MMP28, MMP7, MPC1, MPST, MRPL18, MRPS18B, MSLN, MSMO1, MSN, MT-ATP6, MT-CO1, MT-CO2, MT-CO3, MT-CYB, MT-ND1, MT-ND2, MT-ND3, MT-ND4, MT-ND5, MTCH1, MUC1, MVD, MYADM, MYL12B, MYL6, MYL9, MYLIP, MYLK, MYO1B, MYO1G, MYO6, MYOF, NACA, NAMPT, NAP1L1, NAPA, NAPSA, NAXE, NDNF, NDUFA1, NDUFA3, NDUFA6, NDUFAF8, NDUFB2, NDUFB9, NECAB1, NECAB3, NEDD9, NFIX, NFKBIA, NFKBIZ, NHSL1, NICOL1, NME4, NNMT, NOP53, NPC2, NPM1, NPR1, NR1D1, NR4A2, NRGN, NTM, NUCB2, NUCLEOLIN, NUDT16, NXN, OCIAD2, ODC1, OGT, OST4, OTULINL, OXA1L, PABPC1, PABPN1, PALLD, PAM, PBXIP1, PCBP1, PCSK1N, PCSK2, PCSK9, PCYT2, PDIA4, PDLIM1, PDLIM3, PDLIM4, PEBP1, PEBP4, PEG10, PELI1, PER1, PFN1, PGC, PGD, PGM2L1, PHB2, PHLDA1, PHLDA2, PHLDA3, PHPT1, PIGA, PIGR, PIM3, PIP5K1B, PKM, PLA2G10, PLA2G1B, PLAAT3, PLAUR, PLEC, PLK3, PLLP, PLPP2, PLS3, PLXNB1, PLXNB2, PMEPA1, PMM1, PNRC1, POLR1D, POLR2C, POLR2L, POMP, PON2, PPA1, PPDPF, PPP1CB, PPP1R10, PPP1R14B, PPP1R15A, PPP1R1B, PPP2CB, PPP2R5C, PPP4R1, PRDX5, PRDX6, PRSS23, PRTG, PSAP, PSD3, PSMA6, PSMB1, PSMD8, PSME2, PTGS2, PTK7, PTMA, PTP4A3, PTPN1, PTPN13, PTPRF, PTTG1IP, QSOX1, RAB11A, RAB11FIP1, RAB20, RAB27B, RAB31, RAB5B, RACK1, RASD1, RASEF, RASGRF1, RBBP6, RBM3, RCAN1, RCAN2, RCC1, REXO2, RGS16, RGS2, RHOC, RIDA, RNASE4, RND3, RNH1, ROMO1, RPL10, RPL11, RPL13A, RPL14, RPL17, RPL18, RPL18A, RPL19, RPL24, RPL29, RPL3, RPL30, RPL5, RPL7A, RPL9, RPLP0, RPN2, RPS10, RPS13, RPS14, RPS17, RPS18, RPS2, RPS21, RPS23, RPS25, RPS27, RPS27L, RPS3, RPS4X, RPS5, RPS6KA2, RPS9, RPSA, RRAD, RRM2B, RTL8C, S100A10, S100A11, S100A13, S100A14, S100A2, S100A4, S100A6, SAT1, SBDS, SC5D, SCEL, SCGB1A1, SCGB3A1, SCTR, SDC1, SDCBP, SDCCAG8, SDR16C5, SEC11A, SEC61G, SECISBP2L, SELENBP1, SELENOK, SELENOM, SELENOP, SELENOW, SEMA3B, SERF2, SERINC2, SERP1, SERPINA1, SERPINB1, SERPIND1, SERPING1, SESN3, SFN, SFTA2, SFTPB, SFTPC, SH3BGRL3, SIVA1, SLC16A4, SLC22A31, SLC25A29, SLC25A3, SLC25A5, SLC25A6, SLC27A3, SLC39A8, SLC40A1, SLC51B, SLC5A3, SLPI, SMAGP, SMARCA5, SMIM22, SOCS3, SOD3, SOX4, SPARC, SPATS2L, SPINK5, SPTSSA, SQLE, SQSTM1, SRP14, SRPRA, SRSF6, SSR4, ST14, ST6GAL1, STARD10, STARD3NL, STEAP4, STOM, STX10, SUCLG1, SUSD2, SYNE1, TACC2, TAGLN, TAGLN2, TAPBP, TBC1D4, TBL1XR1, TCIM, TCIRG1, TEAD1, TENT5B, TESC, TFCP2L1, TFPI, TGFB1, TGM2, THBS1, TIMP1, TIMP2, TIMP3, TKT, TLE5, TM4SF1, TM7SF2, TM7SF3, TMA7, TMBIM4, TMC6, TMEM191B, TMEM213, TMEM238, TMEM245, TMEM259, TMEM50A, TMEM54, TMEM63B, TMEM97, TMEM98, TMOD3, TMSB10, TMSB4X, TNC, TNFAIP3, TNFRSF10B, TNFRSF10C, TNFRSF12A, TNFRSF21, TOB1, TOMM20, TP53INP1, TPI1, TPM1, TPM4, TPPP3, TRAM1, TRIM2, TRIM22, TSC22D3, TSPAN1, TSPAN13, TTN, TUBA1C, TUBB4B, TUFM, TXNDC17, TXNIP, TYMP, UBC, UBE2H, UBL5, UBTD1, UBXN1, UCP2, UQCR10, UQCR11, UQCRQ, USP54, VEPH1, VIM, VMP1, VSIG10, WDR6, WEE1, WFDC2, WIF1, WLS, WNK1, WSB1, XAGE2, XRCC6, ZBTB16, ZDHHC3, ZFP36, ZMAT3, ZNF385B, ZNF664
Column: Table2.XLSX-AT2_DEGs-Unnamed_0; Table2.XLSX-AT2_DEGs-gene
Caption: Click here for additional data file

Genes (977): ABCC3, ABHD2, ABRACL, ACADSB, ACADVL, ACSL5, ACTB, ACTG1, ACTN4, ADAM28, ADAM9, ADAR, ADGRE5, ADGRF1, ADGRF5, ADGRG1, ADIRF, AGR2, AGR3, AGRN, AHCYL2, AK3, AKAP1, AKAP13, AKR1A1, AKR1C2, ALDH1A1, ALDH1A3, ALDH3A1, ALDH3A2, ALDOA, AMD1, ANAPC11, ANKRD28, ANKRD37, ANKRD65, ANPEP, ANXA1, ANXA2, AOPEP, AP1M2, AP2S1, APLP2, APOL6, APP, APRT, AQP1, AQP3, AQP4, AQP5, AREG, ARF5, ARHGDIA, ARHGEF12, ARL3, ARL6IP1, ARL6IP5, ARLN, ARPC1B, ARPC3, ARPC5, ARPC5L, ARRDC3, ASAH1, ASS1, ATP11A, ATP1A1, ATP1B1, ATP2A2, ATP5F1D, ATP5F1E, ATP5IF1, ATP5MC3, ATP5MF, ATP5MG, ATP5MJ, ATP5MK, ATP5PD, ATP5PF, ATP6AP1, ATP6V0B, ATP6V0C, ATP6V0E1, ATP6V1F, ATP6V1G1, ATRAID, ATRX, AUP1, AURKAIP1, AZGP1, B2M, B4GALT1, BAG1, BAG3, BANF1, BAX, BBLN, BCAM, BCAP31, BCL2L1, BCL3, BCL9L, BIRC3, BRD2, BSG, BTG2, BTG3, C19orf33, C1R, C1orf116, C6orf62, CADM1, CALM1, CALM2, CALR, CALU, CAMK1D, CAMTA1, CANX, CAP1, CAPN1, CAPN13, CAPN2, CAPNS1, CAST, CAT, CCDC124, CCDC47, CCND1, CCND2, CCNO, CCPG1, CD151, CD24, CD44, CD47, CD59, CD63, CD74, CD81, CD9, CD99, CDC42, CDC50A, CDH1, CDH3, CDKN1A, CEACAM5, CEACAM6, CEBPB, CEBPD, CELF2, CFB, CFI, CFL1, CFLAR, CH25H, CHCHD1, CHCHD2, CHD3, CHD4, CHL1, CHMP2A, CHMP4B, CHURC1, CIAO2B, CIB1, CISD1, CITED2, CKB, CLDN1, CLDN3, CLDN7, CLIC1, CLIC5, CLIC6, CLPTM1L, CLSTN1, CLTA, CLTB, CMTM6, CMTM7, CNIH1, CNIH4, COA3, COA4, COMT, COPE, COPS9, COX14, COX16, COX17, COX4I1, COX5A, COX5B, COX6A1, COX6B1, COX6C, COX7A2, COX7B, COX7C, COX8A, COXFA4, COXFA4L3, CPD, CPM, CRB3, CRIP1, CRIP2, CRISP3, CRLF1, CSNK1A1, CSNK2B, CST3, CST6, CSTB, CTDNEP1, CTNNA1, CTNNB1, CTSA, CTSB, CTSC, CTSD, CTSE, CTSH, CTTN, CUTA, CXCL17, CXCL2, CXCL3, CXCL6, CYBA, CYP2F1, CYSTM1, DAD1, DDIT4, DDR1, DDRGK1, DDT, DDX3X, DDX5, DEK, DENR, DHCR24, DHRS7, DMBT1, DNAJA1, DNAJB1, DNAJC15, DNAJC3, DPM3, DPYSL2, DRAP1, DSG2, DSP, DUOX1, DUSP23, DUT, DYNC1H1, DYNLL1, DYNLRB1, DYNLT1, ECE1, ECH1, ECHS1, EEF1G, EGR1, EHD2, EIF1AX, EIF3A, EIF4G1, EIF4G2, EIF5, ELF3, ELOB, ELOC, EMC10, EMC3, EMC7, EML4, EMP1, EMP2, ENAH, ENO1, ENY2, EPCAM, EPS8, EPS8L2, ERGIC3, ERH, ERLEC1, ERRFI1, ETFB, EXPH5, EZR, F11R, F3, FABP5, FAM120A, FAM177A1, FAM20A, FAM3B, FBP1, FCGBP, FCGRT, FGGY, FHL2, FKBP2, FLNA, FLOT1, FLRT3, FOSB, FOXP1, FSTL1, FUS, FXYD3, FXYD5, GABARAP, GABARAPL2, GADD45B, GADD45GIP1, GAPDH, GFUS, GGCT, GGT5, GIPC1, GLIS3, GNAQ, GNAS, GNB1, GNB2, GNG10, GNG5, GPC4, GPRC5A, GPX1, GPX4, GRAMD1A, GRN, GSN, GSPT1, GSTA1, GSTP1, GTF2A2, GTF2I, GUK1, H1-10, H2AJ, H3-3A, HACD3, HDLBP, HEBP2, HES1, HES4, HIGD2A, HINT1, HLA-A, HLA-B, HLA-C, HLA-DMA, HLA-DPA1, HLA-DPB1, HLA-DQB1, HLA-DRA, HLA-DRB1, HLA-DRB5, HLA-E, HMCN1, HMGB1, HMGB3, HNMT, HNRNPA1, HNRNPA2B1, HNRNPA3, HNRNPAB, HNRNPC, HNRNPH1, HNRNPK, HNRNPM, HOPX, HP, HP1BP3, HS3ST1, HSBP1, HSD17B6, HSP90AA1, HSP90AB1, HSP90B1, HSPA1A, HSPA5, HSPA8, HSPB1, HSPD1, HSPE1, HSPG2, ICAM1, ID3, IDS, IER2, IFI16, IFI27L2, IFITM1, IFITM2, IFITM3, IFT57, IGFBP2, IGFBP3, IGFBP4, IGFBP6, IGFBP7, IL1R1, IL32, IL6, INSR, IQGAP1, IRX3, ISCU, ITGA3, ITGB1, ITGB4, ITGB6, ITM2B, ITPR3, JPT1, JTB, JUNB, JUND, KCNJ15, KDELR1, KIF5B, KLF4, KLF5, KLK10, KLK11, KLK13, KLK14, KRT10, KRT15, KRT17, KRT18, KRT19, KRT7, KRT8, KRTCAP2, KRTCAP3, KTN1, LAG3, LAMA5, LAMB2, LAMB3, LAMP1, LAMTOR2, LAMTOR4, LAMTOR5, LAPTM4A, LAPTM4B, LCN2, LDHA, LGALS1, LGALS3BP, LGMN, LIPH, LLGL2, LMAN1, LMAN2, LMNA, LMO7, LPCAT1, LPP, LRP10, LRPAP1, LRRK2, LSM2, LSM7, LSR, LTBP3, LTBR, LTF, LY6E, LYNX1, LYZ, MACC1, MAGI3, MAL2, MALL, MANF, MAP1LC3B, MBIP, MBNL1, MDK, MET, METTL26, MGLL, MGP, MGST1, MICAL2, MICOS10, MIF, MIMS2, MISP, MKNK2, MLEC, MLPH, MME, MMP7, MPRIP, MPZL2, MRPL14, MRPL20, MRPL33, MRPL41, MRPL51, MRPL52, MRPL57, MRPS16, MRPS24, MS4A8, MSLN, MSMB, MT-ATP6, MT-CO1, MT-CO2, MT-CO3, MT-CYB, MT-ND1, MT-ND2, MT-ND3, MT-ND4, MT-ND5, MT-ND6, MT1E, MT1F, MT1X, MT2A, MTDH, MTLN, MTUS1, MUC1, MUC16, MUC21, MUC4, MUC5B, MVP, MYADM, MYDGF, MYH14, MYH9, MYL12A, MYL12B, MYL6, MYO5C, MYO6, MYOF, NAP1L1, NAPSA, NAV2, NBDY, NBEAL1, NCOA7, NCOR2, NDNF, NDUFA1, NDUFA2, NDUFA3, NDUFAB1, NDUFAF3, NDUFB10, NDUFB11, NDUFB2, NDUFB7, NDUFB9, NDUFS5, NDUFS6, NDUFS8, NECTIN2, NEDD8, NEDD9, NFE2L2, NFIA, NFIC, NFIX, NIBAN2, NICOL1, NKX2-1, NME2, NNMT, NPC2, NPM1, NPTN, NR4A1, NR4A2, NRP2, NTN4, NUCB2, NUCKS1, NUCLEOLIN, NUDT16, NUDT4, OAZ1, OCIAD2, ODF2L, ORMDL2, OS9, OSMR, OST4, P4HB, PA2G4, PABPN1, PACSIN2, PAG1, PAK2, PAM, PARM1, PARP1, PAWR, PBXIP1, PCBD1, PCNP, PCSK1N, PCYOX1, PDCD5, PDE4C, PDIA3, PDIA4, PDIA6, PDLIM1, PDLIM2, PDLIM4, PDZK1IP1, PERP, PFDN2, PFKFB3, PFN1, PGAM1, PGM2L1, PGRMC1, PHLDA1, PHLDA2, PHLDA3, PHPT1, PI3, PKM, PLAAT3, PLAAT4, PLD3, PLEC, PLP2, PLPP2, PLS3, PLXNB1, PLXNB2, PNISR, PNKD, POLE4, POLR2F, POLR2I, POLR2L, POMP, PON2, PPA1, PPDPF, PPIA, PPIB, PPIC, PPM1G, PPP1CA, PPP1CB, PPP1R10, PPP1R15A, PPP2CB, PPP4R1, PRDX1, PRDX2, PRDX3, PRDX4, PRDX5, PROM2, PRPF8, PRR13, PRRC2C, PRSS22, PRSS8, PSAP, PSMA7, PSMB3, PSMB6, PSME1, PSME2, PTGFR, PTMA, PTMS, PTP4A1, PTP4A3, PTPN1, PTPN13, PTPRE, PTPRF, PTTG1IP, PYCARD, QSOX1, RAB10, RAB11A, RAB11B, RAB13, RAB2A, RAB31, RAB34, RABAC1, RAC1, RAN, RBM3, RBM8A, RBX1, RCN1, REEP3, REEP5, RER1, REXO2, RHOA, RHOBTB2, RNASE1, RNASEK, RNF145, RNF213, RNF7, ROMO1, ROS1, RPL13A, RPL22L1, RPL36A, RPL41, RPN1, RPN2, RPS17, RPS19, RPS19BP1, RPS27L, RPS6KA2, RRBP1, RRM2B, RSRP1, RTN3, RTN4, RUNX2, RWDD1, S100A10, S100A11, S100A13, S100A16, S100A2, S100A4, S100A6, SAP18, SAT1, SCAND1, SCARB2, SCGB1A1, SCGB3A1, SCNN1A, SCNN1B, SCP2, SCPEP1, SDC1, SDCBP, SDF2L1, SDF4, SEC31A, SEC61A1, SEC61G, SEC62, SELENOH, SELENOM, SELENON, SELENOP, SELENOS, SELENOT, SELENOW, SEMA3B, SERF2, SERINC2, SERINC3, SERINC5, SERPINA1, SERPINB1, SERPINF1, SERPINH1, SET, SF3B5, SFN, SFPQ, SFTA2, SFTPA1, SFTPA2, SFTPB, SFTPC, SGK1, SH3BGRL3, SHISA5, SKP1, SLC22A31, SLC25A5, SLC27A2, SLC34A2, SLC38A2, SLC39A7, SLC44A4, SLC75A1, SLIRP, SMIM22, SNRPD3, SNRPF, SNRPG, SNU13, SOD1, SOD3, SOX4, SPARCL1, SPATS2L, SPCS1, SPCS2, SPINT1, SPINT2, SPTSSA, SQSTM1, SRI, SRP14, SRPRA, SRRM1, SRRM2, SRSF11, SRSF2, SRSF3, SSR3, SSR4, ST14, ST6GAL1, STAT3, STAU1, STEAP3, STING1, STK17A, STK24, STOM, STT3B, SUB1, SUDS3, SURF4, SYNCRIP, SYNE1, SYNE2, SYNGR2, SYPL1, SYT8, SYTL1, TACC1, TAF1D, TAGLN2, TAPBP, TAX1BP3, TBCA, TBCB, TCEA1, TCIM, TCIRG1, TECR, TERF2IP, TGFBR2, TGOLN2, THRAP3, TIMM13, TIMM17B, TIMM8B, TIMP1, TKT, TLE5, TM4SF1, TM7SF3, TM9SF2, TMA7, TMBIM6, TMC4, TMC5, TMCO1, TMED10, TMED3, TMED4, TMED9, TMEM123, TMEM147, TMEM14C, TMEM165, TMEM176A, TMEM176B, TMEM179B, TMEM208, TMEM256, TMEM43, TMEM50A, TMEM59, TMEM63B, TMEM98, TMOD3, TMPRSS2, TMSB10, TMSB4X, TMX4, TNC, TNFRSF12A, TNFRSF1A, TOMM5, TOP1, TPI1, TPM1, TPM4, TPPP3, TPR, TRAM1, TRAPPC1, TRIM2, TRIR, TRMT112, TSC22D1, TSC22D3, TSPAN1, TSPAN11, TSPAN13, TSPAN3, TSPAN4, TSPO, TUBA1C, TUBB4B, TXN, TXNDC17, TYMP, UBB, UBE2H, UBE2N, UBL5, UBXN4, UCP2, UFC1, UQCC2, UQCR10, UQCR11, UQCRH, UQCRQ, VAMP8, VAPA, VCP, VDAC1, VIM, VSTM2L, WASF2, WDR6, WDR83OS, WEE1, WFDC2, WIF1, WLS, WNK1, WNT5A, WSB1, XBP1, YBX3, YIPF3, YWHAB, YWHAE, YWHAZ, ZDHHC21, ZDHHC9, ZFAND5, ZFP36, ZFP36L2, ZMAT3, ZNF428, ZNF593, ZNHIT1
Column: Table2.XLSX-Club_DEGs-Unnamed_0; Table2.XLSX-Club_DEGs-gene
Caption: Click here for additional data file

Genes (397): A1BG, ABI3BP, ACAT2, ADGRF5, ADH1C, ADM, AHCY, AHNAK2, AKR1C1, AKR1C2, AKR1C3, ALCAM, ALDH1A1, ALDH2, ALDH3A1, ALDH6A1, ALOX15, ALPL, ANKRD37, ANOS1, ANP32A, ANXA2, ANXA8, AOPEP, APOD, AQP3, AQP5, AREG, ARF1, ARPC1A, ASAH1, ATP1B3, ATP2B1, ATP6V1B1, ATXN10, BACE2, BCAT2, BHLHE40, BIRC5, BLOC1S1, BLVRB, BNIP3, BST2, C16orf89, C1QB, C3, C4BPA, CA12, CALM1, CALM3, CAPS, CAVIN2, CBR1, CCDC57, CCN2, CCNO, CD109, CD24, CD44, CD63, CEBPD, CEMIP, CENPF, CENPW, CH25H, CHPT1, CHST12, CIRBP, CIT, CKS2, CLDN4, CLIC6, CLU, CNIH4, COA3, COBLL1, COL17A1, COPZ1, CRIP1, CRIP2, CROT, CST3, CXCL1, CYB5A, CYP2B6, CYP2F1, CYP51A1, DCXR, DDAH2, DDIT4, DDOST, DDT, DECR1, DEGS2, DSC3, DST, DSTN, ECHDC1, EEF2, EFEMP1, EFNB2, EGFL6, EGLN2, EGR1, EID1, EIF1AX, EIF1AY, EIF2S3, EIF5, EIF5A, ELAPOR1, ENDOD1, EPAS1, F3, FAM107A, FASN, FAT1, FAT2, FBLN1, FBXO32, FGGY, FHL2, FKBP5, FKBP8, FMO2, FOLR1, FOXA1, FRMD6, FTH1, FTL, FXYD3, GADD45B, GALNT7, GAPDH, GASK1B, GLRX, GLUL, GM2A, GORASP2, GPC3, GPI, GRINA, H1-4, H2AZ2, H4C3, HAUS4, HBB, HLA-A, HLA-B, HLA-C, HLA-DRB5, HLA-E, HMGB3, HMGN2, HMGN3, HNRNPA1, HOPX, HSD17B11, HSD17B6, HSPA2, HYKK, ICAM4, IER2, IGFBP2, IGFBP4, IGFBP5, INSIG1, ITGA2, ITGB4, ITM2B, JUNB, KLK11, KRT15, KRT4, KRT5, KRT6A, LAD1, LAMC2, LARP6, LDHB, LGALS3, LGALS7, LGALS7B, LHFPL6, LIPH, LMO4, LPCAT4, LPIN2, LTBP4, LY6D, LY6E, MACROD2, MAGED2, MAGEF1, MAGOH, MAL2, MALL, MAOA, MAP2K2, MCRIP1, MFAP2, MGST1, MGST2, MGST3, MID1IP1, MIF, MMP1, MMP13, MMP7, MORF4L1, MPC1, MSMB, MT-ATP6, MT-ATP8, MT-CO1, MT-CO3, MT-CYB, MT-ND3, MT1X, MT2A, MT3, MTSS1, MYO1B, MZT2B, NAPSA, NBL1, NDN, NDUFA8, NEDD4L, NHERF2, NICOL1, NIPSNAP1, NOL7, NONO, NOP53, NOTCH1, NPC2, NQO1, NRP2, NSMCE1, NSUN2, NTM, NUCB2, OCIAD2, OSER1, OXCT1, PABPC1, PABPC4, PAM, PAPSS1, PCBP1, PCBP2, PCP4L1, PDLIM1, PDLIM4, PEBP4, PERP, PGC, PGD, PHACTR2, PHACTR3, PHYHD1, PHYKPL, PIK3IP1, PIR, PLD3, PLS3, PMM1, PPP1R15A, PRDX1, PRDX6, PRKCD, PSAP, PSCA, PSIP1, PTMS, PTP4A2, QSOX1, R3HDM4, RAB11FIP1, RAD23A, RBM3, RBM33, RGCC, RHOA, RNASEK, RNF114, RNF168, RPL17, RPL26L1, RPL3, RPL39, RPL4, RPL41, RPL5, RPL9, RPS16, RPS19, RPS2, RPS4X, RPS4Y1, RPSA, RRAGA, RTN4, S100A10, S100A11, S100A2, SAT1, SCD5, SCGB3A2, SCNN1A, SCNN1B, SEC13, SEC24D, SELENBP1, SELENOP, SELENOW, SEMA4B, SEMA5A, SERPINA1, SERPINB2, SERPINB5, SERPINF1, SERPING1, SFN, SFTPB, SGCE, SLC10A3, SLC16A12, SLC1A5, SLC40A1, SLC43A3, SLC44A2, SLC4A4, SLC6A14, SLPI, SMAP1, SMARCB1, SMDT1, SMIM19, SMOC2, SNX9, SOD3, SPARCL1, SPTLC1, SPTSSA, SQLE, SRD5A1, ST6GALNAC2, STARD10, STARD7, STMN1, STX6, SUMF2, SYT8, TACC2, TALDO1, TARS3, TBCA, TCIM, TKT, TM4SF1, TMEM141, TMEM45A, TMEM71, TMPRSS4, TMSB10, TMSB4X, TMT1A, TNC, TNS4, TOP2A, TPPP3, TSPAN1, TSPAN4, TTC32, TUBA1B, TUBB, TXNDC11, TXNRD1, UBAP1, UBL3, UNG, UQCC5, UTY, VAV3, VIM, VMO1, VSNL1, WIF1, WIPI1, WSB1, XBP1, YBX1, ZBTB16, ZFAND5, ZSWIM7
Column: Table2.XLSX-Basal_DEGs-Unnamed_0; Table2.XLSX-Basal_DEGs-gene
Caption: Click here for additional data file

Genes (224): ADA2, ADGB, AGR2, AKR1C1, AKR1C2, ALDH1A1, ALDH2, ALDH3A1, ALDH3B1, ALOX15, ANXA2, ANXA4, APOD, ARMH2, ASL, ATF3, ATP6V0B, ATP6V1D, AZIN1, BANF1, BEST4, BLOC1S1, BTG2, C11orf16, C11orf97, C1orf141, C1orf87, CALM1, CAPS, CATIP, CBR1, CCDC74A, CCDC74B, CCDC81, CCN1, CCNL1, CCNO, CD24, CDC42, CEACAM6, CFAP157, CFAP43, CFAP46, CFAP70, CFAP77, CFLAR, CITED2, CLDN4, CP, CPM, CRISP2, CST6, CTSD, CTSH, CXCL17, CYP4B1, CYSTM1, DDT, DNAAF1, DNAH11, DNAH6, DNAJB13, DNAJC12, DRC3, DUSP1, DYNC2I1, DYNLT4, EEF1D, EFEMP1, EGR1, ELF3, EMB, EPS8, ERLN, FABP6, FGGY, FLNB, FOLR1, FOS, FOXJ1, FTO, GADD45B, GPC3, GSN, GSTA1, GSTM2, GSTP1, H1-0, H1-2, H1-4, H2AC19, H4C3, HBB, HLA-A, HLA-B, HLA-DPA1, HLA-DQA1, HLA-DRA, HLA-DRB1, HNMT, HOATZ, HSPA1A, HSPA1B, HSPA5, HSPA8, IER2, IFI27, IFI6, IGFBP5, ISYNA1, JPT1, JTB, JUN, JUNB, KLF5, KRT19, LBH, LCN2, LDHB, LGALS1, LIPH, LKAAEAR1, LRRC61, LRRC74B, MAP3K8, MDH1B, METTL27, MGST1, MROH9, MT-CO3, MT-ND2, MT-ND3, MUC12, MUC20, NANS, NCOA7, NDUFA13, NEK10, NICOL1, NQO1, NSUN7, NUDT14, OSBPL3, OXTR, PAPSS1, PDE4DIP, PDLIM1, PERP, PFKL, PKIB, PLA2G10, POLR2I, POU2AF1, PPDPF, PPOX, PPP1R15A, PSCA, PTMA, RARRES1, RNASE1, RPL10, RPL10A, RPL12, RPL13, RPL13A, RPL17, RPL18A, RPL27A, RPL28, RPL32, RPL34, RPL35, RPL41, RPL7, RPL8, RPLP1, RPS10, RPS15, RPS16, RPS19, RPS24, RPS27A, RPS5, RPS9, RRAD, S100A11, SAA1, SAA2, SAMHD1, SAT1, SAXO4, SCGB3A1, SCGB3A2, SEC14L3, SELENBP1, SELENOP, SELENOW, SERPINA1, SERPINF1, SFTPC, SH3BGRL, SLC25A36, SLC34A2, SREBF1, SRSF10, STOM, SYT8, TACSTD2, TAGLN2, TALDO1, TIMP1, TMEM212, TPM1, TPT1, TSPAN19, TUBB4B, TYMP, UBC, UCP2, VWA3A, WDR38, WIF1, ZFP36, ZSCAN1
Column: Table2.XLSX-Ciliated_DEGs-Unnamed_0; Table2.XLSX-Ciliated_DEGs-gene
Caption: Click here for additional data file

Genes (72): ADRA2A, BACE2, BDKRB1, CAPN13, CCL19, CD19, CFB, CFHR3, CHRDL2, CHST6, CILP, CLEC4G, COL15A1, COL7A1, CPXM2, CRABP2, CTHRC1, CTSE, CXCL13, CXCL6, DLG2, DZIP1, EPN3, FBLN2, FERMT1, FHL2, FMO1, GLI1, GOLM1, GPR87, GPX8, IGDCC4, IGF1, IGFBP2, IGFL2, IGLL1, INHBB, ITGA7, KLHL13, LGALS2, MDK, MEOX1, MFAP2, MMP10, MMP12, MMP3, OGDHL, PAMR1, PCP4, PDLIM3, PLA2G7, PROM2, RUNDC3B, SALL4, SERPINF1, SFRP1, SLC27A2, SLC2A5, SLC4A11, SLN, SPAG4, SULF2, TMC5, TMEM176B, TNC, TNFSF13B, TSHZ2, TSPAN1, VCAN, WNT10A, ZBTB32, ZNF385D
Column: Table4.XLSX-Up_pdata_genes-GENE_SYMPOL
Caption: Click here for additional data file

Genes (53): ABCA3, ADRB2, ANGPTL7, ANXA3, ATOH8, BDNF, BEX1, CAV1, CD5L, CHPT1, CHRM2, CORO6, CTNND2, EMP2, ESM1, FAM174B, FCN3, FKBP1B, FOXF1, FUT1, FZD5, GFOD1, GGT1, GPM6A, GPX3, HIF3A, HMGCS2, HTR3C, IQCN, LMTK1, LRRC36, MATN3, MPP3, MYZAP, NDRG4, NPR1, NR0B2, OTULINL, PNMT, RAMP3, S100A3, SLC6A4, SOSTDC1, SPRING1, STX11, SULT1A2, TCAP, TMEM100, TMEM125, TMSB15A, TOX2, VGLL3, ZBED2
Column: Table4.XLSX-Down_pdata_genes-GENE_SYMPOL
Caption: Click here for additional data file

Genes (456): ABCA3, ABCC8, ACADL, ACVRL1, ADARB2, ADGRD1, ADGRL2, ADRA1A, ADRA1B, ADRB1, ADRB2, AFF3, AGBL1, AGER, AGRP, AGTR1, AGTR2, ALDH1L1, ALOX15B, ALPL, ALPP, ANGPTL7, ANKRD1, ANKRD29, ANOS1, ANXA3, AOC3, APOBEC3A, APOH, AQP4, ARG1, ARHGAP6, ARHGEF10, ARHGEF26, ARRB1, ARRDC2, ASPG, ATOH8, B3GALNT1, BAIAP2, BDNF, BEX1, BLVRB, BNIP3, BTNL3, BTNL8, BTNL9, C10orf67, C1orf116, C1orf198, C1orf210, C8B, CA2, CA4, CACNA2D2, CACNG4, CAMP, CASKIN2, CASZ1, CAV1, CAVIN2, CBS, CCBE1, CCDC85A, CCK, CCN5, CD300LG, CD5L, CDH13, CDKL5, CEACAM4, CEBPA, CGN, CHI3L2, CHPT1, CHRM1, CHRM2, CHRM3, CISH, CITED2, CLDN18, CLDN5, CLEC1B, CLEC4E, CLEC4M, CLIC3, CLIC5, CNTN6, COL4A3, CORO6, CPAMD8, CPB2, CPM, CRTAC1, CSF2, CSF3, CSF3R, CSPG5, CTNNBIP1, CTNND2, CTSH, CXCL2, CYP2B6, CYP3A5, CYP3A7, CYP4B1, DAPK2, DCXR, DEFA1, DEFA3, DEFA4, DENND3, DHCR24, DHCR7, DISP1, DLL4, DOCK9, DPP6, DUOX1, DUOXA1, EBP, ECHDC3, EDN1, EDNRB, EFNB1, EFR3B, EMP2, ENTREP2, EPAS1, EPB41L5, ESAM, ESM1, ESYT3, F11, F2RL3, FADS1, FAM107A, FAM167A, FAM174B, FASN, FAXDC2, FBLN5, FCN3, FGFBP2, FGFR4, FIBIN, FKBP1B, FMO5, FOLR3, FOXF1, FUT1, FZD4, FZD5, FZD8, GALNT13, GALNT18, GATA2, GDF10, GFOD1, GGT1, GGTLC1, GGTLC2, GIMAP5, GIMAP8, GKN2, GLDN, GNLY, GOLT1A, GP9, GPA33, GPER1, GPIHBP1, GPM6A, GPM6B, GPR4, GPRC5A, GPRIN2, GPX3, GRIA1, GRM8, GSTA4, HBEGF, HECW2, HEY1, HHIP, HIF3A, HLA-DQB1, HMGCS2, HNF1B, HPCAL1, HPGD, HPN, HSD17B6, HTR3C, HYAL1, HYAL2, ID1, IDO1, IFNGR1, IL18R1, IL18RAP, IL33R, INMT, IP6K3, IQCN, ITLN2, JUND, KCNK3, KCNMB4, KCNS1, KCTD14, KHDRBS2, KIAA0408, KIAA1549, KIR2DL1, KIR2DL4, KIR3DL1, KL, KLF15, KLRF1, KLRG2, LAMA3, LAMC3, LAMP3, LDHD, LGI3, LIFR, LILRA1, LILRA2, LILRA5, LIMCH1, LIMS2, LMO7, LMTK1, LPL, LRP2, LRRC32, LRRC36, LRRK2, LRRN3, LRRN4, LSS, MACROD2, MAL2, MAOA, MAPK4, MATN3, MCCC1, MFSD2A, MGST1, MID1IP1, MLPH, MME, MMP25, MPP3, MS4A15, MT1A, MT1E, MT1M, MUCL3, MYRF, MYZAP, NAPSA, NCKAP5, NDRG4, NEBL, NECAB1, NEDD4L, NFE2, NHERF2, NIM1K, NKD1, NMUR1, NOS1, NOS2, NOTCH4, NOVA2, NPNT, NPR1, NPR3, NQO1, NR0B2, NRG3, NUDT16, NXF3, ODAM, OLFML2A, ORM1, OTULINL, P2RY1, P3H2, PAPSS2, PAQR5, PCDH12, PCSK9, PDK4, PDZD2, PEBP4, PER1, PF4, PFKFB2, PGC, PHACTR1, PHACTR3, PIP5K1B, PKDCC, PLA1A, PLA2G1B, PLA2G3, PLA2G4F, PLAC8, PLAG1, PLIN5, PLLP, PNMT, PODXL, PPP1R15A, PREX1, PRKCE, PRKCZ, PRR15L, PRSS8, PRX, PTCRA, PTPRB, PTPRQ, RAB11FIP1, RAB17, RAMP3, RAP1GAP, RAPGEF5, RBMS2, RBP2, REPS2, RGCC, RGS16, RGS9, RGS9BP, RHOBTB2, RNASE2, RND1, RNF128, RNF182, ROBO4, RPS6KA2, RS1, RTKN2, RXFP1, S100A12, S100A3, S100A8, S100A9, S1PR1, SCD, SCEL, SCNN1A, SDR16C5, SEC14L4, SEMA3E, SEMA3G, SEMA5A, SEMA6A, SERTM1, SFTA2, SFTPA1, SFTPB, SFTPC, SGCG, SH2D1B, SH2D3C, SH3GL3, SHE, SHISA3, SIGLEC5, SIRPB1, SLAIN1, SLC14A1, SLC19A3, SLC1A1, SLC26A9, SLC39A8, SLC46A2, SLC51B, SLC5A9, SLC68A1, SLC6A4, SLCO1A2, SLCO2A1, SLCO4A1, SLCO4C1, SMAD6, SMAGP, SNX22, SNX25, SOCS3, SOSTDC1, SP6, SPOCK2, SPRING1, SPRY4, SQLE, SSTR1, ST6GALNAC3, ST6GALNAC5, STARD8, STX11, STXBP6, SULT1A2, SULT1B1, SUSD2, SYN2, SYT15, TACC2, TAMALIN, TBX3, TCAP, TCF21, TDRD9, TEK, TFCP2L1, TGFBR3, TIMP3, TIMP4, TMEM100, TMEM125, TMEM204, TMEM245, TMEM88, TMEM97, TMSB15A, TNNC1, TNNT2, TNS2, TOX2, TPST2, TRIB3, TRIM58, TRPC3, TTN, UNC13B, UNC13D, UPK3B, VEGFA, VEGFD, VEPH1, VGLL3, VIPR1, VSIG10, WIF1, WNT3A, WNT7A, WWC2, ZBED2, ZBTB16, ZFP36, ZNF385B
Column: Table1.XLSX-Sheet1-Down_DEGs
Caption: Click here for additional data file

Genes (706): ABCA12, ABCA13, ABCB1, ABCD2, ACAN, ACTG2, ADAM23, ADAM28, ADAMTS14, ADAMTS16, ADAMTS18, ADCYAP1, ADGB, ADGRF1, ADH7, ADRA2A, AGBL2, AHNAK2, AIM2, AK4, AK7, AKAP14, ALDH1A3, ALDH3A1, AMPD1, ANK2, ANKFN1, ANKRD18B, ANKRD45, ANLN, AQP5, ARHGAP15, ARMC3, ASB14, ASB2, ASIC1, ASPN, ATP12A, AVPR1A, B3GNT3, BAAT, BACE2, BCHE, BCL11A, BDKRB1, BDKRB2, BEAN1, BHLHE22, BICC1, BIRC3, BLK, BMAL2, BPIFA1, BPIFB1, C12orf75, C1orf54, C22orf15, C4A, C4B, C6, C6orf118, CABYR, CACNG6, CAPN13, CAPN5, CAPS, CAPSL, CASQ2, CBLN4, CCDC146, CCDC160, CCDC17, CCDC170, CCDC181, CCDC190, CCDC60, CCDC74B, CCDC80, CCDC81, CCL11, CCL13, CCL18, CCL19, CCL22, CCL3, CCL3L3, CCL7, CCL8, CCNA1, CCNO, CCR5, CCR7, CD163L1, CD164L2, CD19, CD1A, CD1C, CD2, CD200, CD24, CD27, CD28, CD38, CD3G, CD6, CD69, CD79A, CD8B, CDCA7, CDH2, CDH3, CDHR3, CDHR4, CERKL, CFAP144, CFAP206, CFAP20DC, CFAP210, CFAP251, CFAP263, CFAP276, CFAP299, CFAP300, CFAP43, CFAP46, CFAP47, CFAP52, CFAP53, CFAP54, CFAP57, CFAP69, CFAP95, CFAP96, CFB, CFH, CFHR3, CFI, CH25H, CHIT1, CHN1, CHP2, CHRDL2, CHST6, CHST9, CIBAR2, CILP, CILP2, CIMIP1, CIMIP2B, CIMIP6, CKMT1A, CLCA2, CLDN1, CLDN2, CLEC4G, CLIC6, CLMP, CLXN, CNN1, COL10A1, COL14A1, COL15A1, COL17A1, COL1A1, COL1A2, COL3A1, COL5A1, COL5A2, COL6A3, COL7A1, COL8A2, COL9A2, COLEC11, COMP, COXFA4L3, CP, CPA3, CPE, CPNE4, CPNE5, CPXM1, CPXM2, CPZ, CR2, CRABP2, CRIP1, CRISPLD1, CRLF1, CRYM, CSRNP3, CST2, CST5, CTHRC1, CTSE, CTSG, CTSK, CWH43, CXCL1, CXCL12, CXCL13, CXCL14, CXCL6, CXCL8, CXCR3, CYP1B1, CYP24A1, CYP27C1, CYP2F1, CYSLTR1, DCANP1, DCDC1, DCDC2B, DCLK1, DDX3Y, DEFB124, DERL3, DES, DIO2, DIPK1A, DIRAS1, DLEC1, DLG2, DLK2, DNAAF1, DNAH10, DNAH12, DNAH2, DNAH3, DNAH5, DNAH6, DNAH7, DNAH9, DNAI1, DNAI2, DNAI3, DNAI7, DNAJA4, DNAJB13, DRC1, DSC3, DSG3, DTHD1, DUSP5, DYDC2, DYNLRB2, DYNLT5, DZIP1, EBF3, ECM2, ECT2L, EFCAB10, EFHC2, EFNB3, EGR2, EGR3, ELOVL2, ENKUR, EPHA10, EPHA3, EPHB2, EPN3, ERICH5, ERN2, EYA2, F2RL2, FABP6, FAIM2, FAM169A, FAM216B, FAM43B, FAM81B, FANK1, FAP, FAT2, FBLN2, FBN1, FBXO15, FBXO32, FCRL5, FCRLA, FDCSP, FERMT1, FHAD1, FHL2, FHOD3, FKBP11, FMO1, FNDC1, FNDC4, FOXC1, FOXJ1, FRMD5, FRMD6, FRMPD2, FRZB, FUT2, GADD45A, GADL1, GAS2L2, GBP5, GBP6, GCNT3, GDF15, GEM, GJB2, GJB5, GLI1, GOLM1, GPR171, GPR87, GPX8, GREM1, GREM2, GSDME, GSTA1, GSTA2, GZMK, HAS2, HCAR1, HDC, HEPH, HHLA2, HIF1A, HMCN1, HMGB3, HNF4G, HOATZ, HOXC4, HS6ST2, HS6ST3, HSPA12A, HSPA4L, HSPB3, HTR2A, HTRA4, HYDIN, ICOS, IGDCC4, IGF1, IGFBP2, IGFBP4, IGFBP5, IGFL2, IGLL1, IGLL5, IGSF9, IL11, IL13RA2, IL1RN, IL4I1, INHBB, IRAG1, IRF4, ISM1, ITGA7, ITGB8, ITGBL1, ITIH5, JCHAIN, JSRP1, KCNE4, KCNJ16, KCNJ5, KCNK2, KCNMA1, KCNN4, KDM5D, KIF19, KIF26B, KLHDC7B, KLHL13, KLHL4, KLK12, KRT14, KRT15, KRT16, KRT17, KRT5, KRT6A, KRT6B, KRT6C, LAG3, LAMP5, LAX1, LCK, LCN2, LDLRAD4, LGALS2, LGALS7, LGALS7B, LGI2, LGSN, LMNTD1, LOXL1, LRRC10B, LRRC17, LRRC46, LRRC55, LRRIQ1, LRRN1, LTB, LTBP1, LTBP2, LTF, LUM, LXN, LY6D, LYPD1, LYPD3, MAK, MAP3K19, MATN2, MDH1B, MDK, MEDAG, MEI1, MEOX1, MEX3A, MFAP2, MMP1, MMP10, MMP11, MMP12, MMP13, MMP16, MMP3, MMP7, MNS1, MORN5, MOXD1, MROH9, MS4A1, MS4A2, MS4A8, MSMB, MUC16, MUC20, MUC21, MUC4, MUC5B, MXRA5, MYCBPAP, MYH11, MYOM1, MZB1, NEK10, NEK11, NELL2, NHS, NICOL1, NLRP3, NME5, NME9, NRP2, NSG1, NT5E, NTN1, NTS, ODAD1, ODAD2, ODAD4, OGDHL, OGN, P2RY6, P4HA3, PAMR1, PAPPA, PCDH7, PCP4, PCSK1, PDCD1, PDE1A, PDE7B, PDGFD, PDK1, PDLIM3, PDLIM4, PGM5, PHLDA2, PI15, PIERCE1, PIM2, PIP, PITX1, PLA2G2A, PLA2G7, PLAU, PLCB4, PLCH2, PLEKHA4, PLEKHG7, PLEKHS1, PLN, PLPP2, PLPPR4, PLXDC1, PNCK, PNOC, POSTN, POU2AF1, PPFIA2, PPP1R42, PROM1, PROM2, PRR15, PRRX2, PRSS12, PRSS2, PRUNE2, PSAT1, PSCA, PSD3, PTGDS, PTGER1, PTGFRN, PTPRT, PTPRZ1, RAB26, RAB7B, RALGPS2, RAMP1, RARRES1, RASGRP1, REEP2, RELB, RGPD1, RGPD2, RGS1, RGS22, RGS5, RHBDL2, RHOV, RIBC2, RIIAD1, RNF150, ROBO1, RPS4Y1, RSPH1, RSPH10B, RSPH10B2, RSPH4A, RSPO3, RUNDC3B, S100A2, SAA1, SAA2, SAA4, SACK1B, SACK1D, SALL4, SAMD11, SAXO2, SCG5, SCGB1A1, SCGB2A1, SCGB3A2, SCN3A, SCRG1, SDS, SELE, SERPINB13, SERPINB3, SERPINB4, SERPINB5, SERPIND1, SERPINE2, SERPINF1, SERPINI2, SFRP1, SFRP2, SFRP4, SHISAL2B, SIT1, SIX1, SIX4, SLAMF1, SLAMF7, SLC17A9, SLC27A2, SLC28A3, SLC2A5, SLC38A11, SLC44A5, SLC45A3, SLC4A11, SLCO1B3, SLFN13, SLITRK6, SLN, SMO, SMOC2, SNAP25, SNCAIP, SNTN, SOX2, SP140, SPAG17, SPAG4, SPAG6, SPATA17, SPATA18, SPATA4, SPEF1, SPINK1, SPMIP6, SPOCD1, SPOCK3, SPP1, SRD5A2, SSC5D, SSPN, ST6GALNAC1, STAP1, STEAP1, STEAP2, STMN3, STOML3, STOX1, STRA6, SULF1, SULF2, SV2B, SYNDIG1, SYNPO2, SYT12, SYT8, SYTL2, TDO2, TEKT1, TEKT2, TENT5C, TEX9, TF, TGFB3, THBS2, THBS4, THY1, TIGIT, TMC5, TMEM156, TMEM176B, TMEM190, TMEM215, TMEM229A, TMEM232, TMEM45A, TMEM59L, TMPRSS4, TNC, TNFRSF17, TNFRSF19, TNFRSF21, TNFSF13B, TNIP3, TNN, TNS4, TP53INP1, TP63, TRAF5, TRERF1, TRIM2, TRIM29, TSGA10, TSHZ2, TSPAN1, TSPAN11, TSPAN19, TTC29, TTR, TUBB2B, TUBB3, TYMS, UBD, UBXN10, UCN2, UGCG, UGT1A1, UGT1A4, UGT1A6, UGT1A7, UGT1A8, UGT2B17, USP9Y, VCAM1, VCAN, VMO1, VSIG1, VSTM2L, VTCN1, VWA3B, VWCE, WDR38, WDR49, WNK2, WNT10A, ZBBX, ZBP1, ZBTB32, ZG16B, ZMYND10, ZNF215, ZNF385D, ZNF469, ZNF474, ZNF521, ZNF683
Column: Table1.XLSX-Sheet1-Up_DEGs
Caption: Click here for additional data file

Paper: PMC10704369 (part 2 of 3)
